Source: Rummagene, which extracts columns of genes from supplementary tables. Genes are given as human symbols even where the study used another organism, and not in the table's order.

Genes (10): MSH3, RFC3, WNK1, GAPDH, MARCKS, TAF1B, TGFBR2, ABCF1, RAD50, SEC63
Column: pbio.0050109.st002.doc-0-Gene_name
Caption: contain at least one exon–exon junction region and to amplify the coding repeat sequences (**Table S2**)  Primers of the 13 Genes Used for RT-PCR Analysis(38 KB DOC)  Click here for additional data file

Paper: PMC1854916
